Paper: PMC11253699
Gene lists read by software from the paper's tables and supplementary files (Rummagene). Names were converted to human gene symbols, whatever the organism studied; row order is not kept.

Column: Table_1.DOCX-0-LMNA
Genes (20): AARS1 ATP7A BSCL2 CRYAB DCTN1 DNAJB2 DNM2 DYNC1H1 HSPB1 HSPB3 HSPB8 IGHMBP2 MTMR2 PLEKHG5 REEP1 SBF1 SBF2 SLC5A7 TFG TRPV4

Column: Table_1.DOCX-0-BICD2
Genes (21): AR ARHGEF10 CHCHD10 EGR2 FBLN5 FBXO38 FIG4 GDAP1 GNB4 INF2 LITAF MPZ NEFH NEFL PMP22 SETX SIGMAR1 SLC52A2 SLC52A3 VRK1 YARS1

Column: Table_1.DOCX-0-SH3TC2
Genes (20): AIFM1 ATP1A1 COX6A1 FGD4 GJB1 GJB3 HINT1 HK1 KARS1 LRSAM1 MED25 MFN2 MME MORC2 NDRG1 PDK3 PRPS1 PRX SCO2 SPG11

Column: Table_1.DOCX-0-MCM3AP
Genes (21): ATL1 ATL3 CLTCL1 DCAF8 DGAT2 DRP2 DST HARS1 KIF1A LAS1L MT-ATP6 MTRFR MYH14 NAGLU NTRK1 PMP2 PRDM12 SCN11A SCN9A SPTLC1 SPTLC2

Column: Table_1.DOCX-0-PRNP
Genes (20): CCT5 CTDP1 DHTKD1 DNMT1 ELP1 FLVCR1 GAN KIF5A MPV17 MT-ATP8 NGF RETREG1 RTN2 SEPTIN9 SLC25A46 SURF1 TRIM2 TTR TUBB3 WNK1
